Gene lists read by software from the paper's tables and supplementary files (Rummagene). Names were converted to human gene symbols, whatever the organism studied; row order is not kept.

Genes (6): EEF1A1, IL6, HAS1, MT-CO2, RPLP0, FN1
Column: ijms-20-00585.nxml--Gene_Symbol
Caption: Relative gene expression was calculated as 2-ΔCq [55]. We constructed all intron-flanking, gene-specific primers (**Table 1**)  Reference and target genes used for RT-qPCREEF1A1RPLP0B4GALNTCOL1FN1HAS1IL6COX2TNFα

Paper: PMC6387339
